Source: Rummagene, which extracts columns of genes from supplementary tables. Genes are given as human symbols even where the study used another organism, and not in the table's order.

Genes (6): BDNF, GPR149, PNN, PRLR, RAG1, TRAF6
Column: ECE3-7-905-s001.docx-2-Nuclear_gene_data_partitions
Caption: Click here for additional data file

Paper: PMC5288261
